Gene lists read by software from the paper's tables and supplementary files (Rummagene). Names were converted to human gene symbols, whatever the organism studied; row order is not kept.

Genes (1924): PLAU, NPM2, ABRA, ATF3, TMEM168, PFKFB4, KIAA2013, CEP290, TMEM252, HDAC11, LSM2, PHYKPL, RABGGTA, AQR, PPFIA1, VAMP3, HERC2, MUC17, LPCAT2, CPT2, KCNV2, H1-4, CMTM5, SIGLEC9, LRRC36, CD96, MEI4, LY6G6F, ZBTB16, PROX1, TLK2, APOBEC3C, FKBP11, MARS2, ZYX, CTSC, VPS26A, DEUP1, ADO, ATXN10, SSTR2, NUTF2, EIF3K, BICD1, C1orf162, FBXL13, TXNDC12, FAM111A, TMUB2, PBDC1, RCC2, LRRFIP1, ATRAID, NADSYN1, YIF1A, PARP8, AHCTF1, C6orf58, SMIM7, TBCD, DUSP11, SKP1, RPUSD3, HPSE, TRAPPC1, TMEM26, TTLL6, NUP62CL, C3, FXYD5, GNA15, TRPC4AP, GALT, ATG9A, NDRG4, JAM3, LRRC52, CAP1, ZNF543, PLEKHB2, BMPR2, BCL2L15, CTC1, CYTH4, MUS81, H2BC8, ANGPT2, NFASC, DMRTA1, TFG, BTBD8, TMED4, ARHGAP32, NDUFV3, EEF1E1, C6orf141, PPIL6, MTUS1, MADCAM1, TUBA1C, ZNF331, KLHL30, GUCY1B1, NTHL1, SNAP91, OR2C3, WDR64, PSMA7, ABHD18, ZNF782, HS6ST1, PILRA, FKBP1A, IFTAP, TMOD4, GSTO1, FREM3, PTPN18, IFT80, LMBRD2, EIF4E2, ATP2A3, OSGIN1, GRP, DENND11, COMMD9, RIGI, ETF1, TMEM240, DUSP22, TRIL, PTGFRN, H2AC7, WBP1L, SLC35A3, RAB30, ANKK1, SLC6A3, CPED1, GLMP, EXOC3, ZNF708, MRPS34, POU3F3, SYT5, PRPS2, KRAS, ENTPD4, ACSS3, GSG1, IL10RB, ATP5F1B, MYL9, AFAP1, KIF6, ANKRD17, FBLIM1, CD5L, ZNF888, MLLT1, SCARA5, FBXL2, SLC39A14, SIRT7, ZBTB9, PCM1, MPG, NOTCH2NLB, PSENEN, OR10V1, UHRF2, PMS2, PHKG2, ZSCAN1, GOLM2, C3orf80, ZNF354B, MMACHC, UBE2L3, ZNF396, GNG5, CTDSP1, MAPK14, STAM, SCCPDH, CCDC59, KNL1, NDRG2, RAB9B, OR4D1, OR8J3, PAPOLA, VAMP1, PEA15, FADS1, ZMIZ1, SEMA4B, OCM2, DRC5, PSKH2, RHBDL1, SEMA4A, BFSP1, CD2BP2, HYKK, TSLIG3A, SELPLG, CCDC167, LTAP1, LAS1L, RTL5, ZNF587B, NIPAL2, B9D1, HK1, C10orf143, PRR5-ARHGAP8, APIP, RPL18A, RNF115, TBL1XR1, SOWAHC, SMG7, KIF1B, UBE2F, FBXO15, MACROH2A1, G6PD, CACNG1, TTPAL, CCDC196, LMAN2, DDN, LYNX1-SLURP2, KRTAP4-9, DGAT1, MILR1, SH3TC2, SKA2, GABARAP, OTUB1, SELP, ITPRIPL2, SOX2, ZNF142, DNM2, CSGALNACT2, IGLON5, CDK11A, ZNF577, SLC35B1, GOLGA6L10, FOXG1, GML, MAU2, MATN4, NME5, ANKS4B, COPS9, TMEM51, H2BC4, GPAT2, PEAK1, ZNF557, CADM2, NDUFA13, CCDC88B, DAP, GAK, MICU3, CRYZL1, SIRPG, WAC, PRELID1, ZNF134, TAF8, H2AC17, NDST3, RPL7L1, SDHA, RBFA, C16orf78, INTS6, AGTRAP, P2RY12, MCRS1, CPT1C, CD300LD, ZNF507, LOC400499, KRT71, H4C15, S100A11, MAGEA2B, DDT, DPY19L3, SLC44A2, EN2, ATF2, CC2D1B, ASAH2, ADAT1, DECR1, DPY19L4, TES, SUMO2, PIR, TXNDC8, ZNF527, FMO1, PWWP2A, TREML2, NBPF14, HHLA2, MSRB1, SPIN2B, RPL29, MZB1, NECTIN4, UBC, TPPP, RFX3, RNF17, CCNY, IP6K3, STPG4, LMO4, WDR86, ZSWIM9, ZNF773, MAT2B, TIPE2, TTC28, LRRC45, RHBDD1, C20orf204, FXR2, PCDHA7, COX7A2L, GABRA2, NFATC1, DEFA5, SIK1, SPATA21, KIAA0825, CD3D, TMEM238L, H2BC10, CORO6, NCOR2, SLC25A40, RMND5A, KLHL5, TMSB4X, GPR174, TP53INP1, CYB5R3, DLGAP1, CCNDBP1, RSRP1, CFL1, TST, RNF130, GPX4, KRTAP20-1, SLC9A7, BEX2, TSTD2, EFNA5, MPZL3, RNF7, CDC42EP5, RPS6KA1, G0S2, MPL, MTARC2, DOCK9, LRPAP1, AUP1, GRM2, P2RX1, POF1B, TUBA3C, ATG4A, PBK, KDELR3, CCNE2, CBX5, UMOD, CHORDC1, TNFSF13, PRKAR2A, SNX29, UBE3C, FCGR2B, LRRC69, RLBP1, FAM135B, YBEY, S100A10, SEL1L, PPP1R21, S100A9, TRIM39, PIK3R6, TCERG1L, C2orf81, MAP3K7CL, NDUFV2, PFN2, CCDC69, PLA2G12A, PLK1, CSNK2A2, DCLRE1C, LRP3, LRRC75B, REP15, CFP, AKIRIN1, SPAG1, THOC5, ZNF568, FCGR2A, LRRC37A2, SENP8, COL27A1, MACROD2, ZNF658, CLIC5, H2AC21, TRMT6, FOXL1, ESM1, RBM3, MEIS2, MYADM, HMGB3, NPM3, CAT, TMBIM4, CPLANE2, CBLIF, RHOG, INF2, ZNF366, ZCCHC14, CRTAM, MEX3B, GMPR2, PM20D1, SCD, P3H3, CD53, ZBTB43, MPDU1, IL18R1, FCHO2, ADAM19, NYAP2, TUFT1, NDUFS6, ZNF665, NOL6, EMG1, MAP3K13, CATSPER2, ZNF625, SIAH1, FGFBP3, RIOX2, ACTRT2, NUBP2, CNTNAP3B, RABGAP1L, MYL6, SLC19A3, HAUS5, PNRC1, CYP1B1, VPS52, WNK1, ZNF487, SLC11A1, POLR3GL, GPX1, GPD1, PPP1R1A, CATSPERZ, CAPNS2, ACBD3, C2CD4A, CCDC47, PRDX3, RUFY1, CKLF, PANX2, DDX54, LCE2C, SPAG6, FAM241B, GAGE7, CARNMT1, TMEM165, YTHDF1, MSGN1, ATXN3L, GSC2, MBD6, GHRHR, SLC25A48, ZSCAN25, MCF2, PTBP3, DEAF1, ATF6B, DEF8, PRKCD, EIF2A, SP5, FGF7, FUT7, CNOT2, MAGOHB, BAIAP2, TCP1, ACTB, SMAGP, ZUP1, DYNLL1, NXPE4, API5, UNC119, RTL8B, FAM135A, ESRP1, NRAS, PFAS, IL15RA, TRIM42, SMIM17, PLA1A, TNFSF14, REELD1, ZFP91, EIF3F, CPSF4L, IRGC, SHKBP1, SSR2, DCTN2, CR2, UBXN4, TLE4, H2AB1, NGRN, ATIC, CDYL, RIMS1, TUBB1, ABTB1, PF4V1, CYP46A1, GAPDHS, FAAP100, PRKCB, USP44, OR10G6, IARS1, HTR1A, BICC1, ARL13B, ABLIM2, CFAP184, NBPF11, OR52J3, CSAG3, SNX21, ANK3, ITGAX, H2AC12, IKBKG, ASB15, BRWD3, SKAP1, LITAF, LDLRAD1, PIWIL1, P2RX5, PSMG2, KCTD14, H2AC14, WDR35, CAMK1D, HUS1B, RNMT, AVPI1, NAP1L4, SLC22A14, SMCO3, LRRC27, POMGNT2, PSMD6, NCOA3, PWWP3A, BEST4, SYT12, AMFR, NAA10, PIGL, PPIAL4A, CTNNBIP1, ADSS1, PADI2, SMURF1, AZGP1, TECR, MINAR2, NR4A2, TMEM191B, RAB32, ARID5A, PPP4C, ACKR2, DGKA, FCGR2C, SNX10, KCNH2, GPHA2, CUL3, SUPT20HL2, PDE4DIP, SPZ1, MSANTD1, DYDC1, TAC3, TLCD5, IL17F, BCAS3, ATRN, DDX19A, ZNF726, DENND10, VMA22, NCKAP5, ZNF425, HES6, OR3A2, STARD9, CD93, MKNK1, CCDC149, POLR2C, RBM20, IL4R, PTPRZ1, OR4C45, SPARCL1, PHF20L1, SNX20, TLK1, RTN4IP1, VOPP1, TKT, UBQLNL, FAM120AOS, BCL2L2, SLC8B1, NPL, UPP1, OR5K3, GTSE1, SERPINH1, GAR1, C8A, MXD3, RPS19BP1, CEACAM20, OR4F15, IP6K2, ALKBH7, RBFOX1, ZC3H12A, PTTG1IP, TSSK4, OR2AG2, CAPN7, DCANP1, IFT54, ZNF24, CENPN, TMEM161A, AMBRA1, FASN, FAAP20, TWF2, ARHGEF38, LCTL, ATOH8, PITPNM3, CADPS, CCDC18, CALD1, PGPEP1, CARTPT, H2BC5, RBM4, GCC1, SLC17A5, USP17L7, ENHO, ETFA, FBXO25, NBPF4, UVRAG, EIF4G2, ZNF592, NPTX2, CYP21A2, H1-5, USPL1, TOR1AIP2, KRT14, ADAMTS7, DHRS11, GTF2H2C_2, OR5T3, OLFML2B, TNRC18, BEX5, PALM2AKAP2, IMPA2, CASP14, CAPN3, EMC1, SETD5, ROGDI, CSNK2A1, ST18, CNTN6, SH3BGRL3, KRT84, DBT, FLOT1, WNT10B, NAP1L3, MYO5C, PPIA, TPTE, MAVS, GPX8, EYS, MUC2, CADM4, EPB41L4A, AHNAK, PRELID2, NEK6, SLC24A4, ZNF257, MTCP1, IL17C, PTP4A2, TXNL4A, PPT1, PHF12, NT5E, CCDC33, FGA, MSANTD2, CD48, ESYT3, CD300A, ZFAND5, ZNF385B, GRIA2, SLC7A14, IFITM10, C1QL4, GNPTG, SPSB3, CD22, UFC1, MDGA2, SMO, ATP2B1, RET, RHOC, ZNF610, ERCC6L2, RPS2, LATS1, MTRES1, PPP2R2D, PYCARD, GNG13, LEPROT, HMG20B, ZNF570, CMKLR1, RBM48, SLC25A6, SDHD, TUBB4B, LCLAT1, CFAP65, JPH1, TMBIM1, PSMD8, ACR, ATG9B, ZNF33A, DNAH14, TUBGCP2, NUDT14, TXNRD1, HCK, NDUFB8, ZFAND2B, CHRM2, FMNL2, SYNRG, DYNLT5, GET3, COL19A1, TMEM164, VTA1, IFNL2, LRRC74A, H3C2, ZXDC, ZNF254, DYNAP, H2BC3, LYPLAL1, TMTC4, RFT1, C9orf50, PET117, RBMX, SIX2, ENTR1, DENND4A, DIPK1B, INTS12, CSF1, P2RY13, CRIP1, CLCN4, MAPK3, TMEM186, CNOT7, FRMPD2, KRT24, SIRPB2, CCDC152, FBLL1, TACR2, CCDC172, SEPTIN3, ESF1, MLF2, ZFAT, ZNF223, PSMD13, MPC2, PDE1C, ADH6, F7, ZNF836, LRRC8B, SRRM5, F13A1, ELAPOR2, TKFC, TOR4A, WDFY3, ARPC1B, ZDHHC12, ZNF287, COL5A1, SERP2, CIDEC, RAN, MPPED2, TIMM23, TPM1, ADGRG3, TENM3, PPBP, PPP1CC, PELP1, USP32, ZNF581, CTSA, PPIE, ASL, DEFB113, SMG1, ANKRD44, BRK1, CASP6, OR5P2, CALCRL, TGM3, POTEJ, SCAND3, OR2AG1, COL18A1, IRAK1BP1, SPRR1A, WFDC5, MAPKAPK3, TPM3, RGS9, ARHGEF40, CD82, GATA3, MROH5, GPR3, TDRD3, NCMAP, CASQ2, SERPINB10, IRX5, BCL11A, GRINA, DAGLB, HIPK4, CHAD, S100Z, POLR1B, PLAC8, POR, CST7, RREB1, NOSIP, NRG4, ASPH, CD302, ATP11A, EXOSC9, TTPA, SELENOW, PLEKHG7, TRAPPC12, PAPSS1, CLDN14, DDR2, ALKBH3, HEATR1, DYNC1LI2, HAP1, TRPM4, SNRPD1, OTOP3, ETFRF1, SLC38A2, STIM1, CYBA, WFDC12, DBNL, CLIC1, POTEM, ARHGAP42, NABP1, RRS1, GSTK1, POLR1F, GOLGA7, CAPZB, FGF2, PDE4A, RTKN2, DDI2, CLEC18C, PPP4R3C, CTAGE1, DCAF16, SHC3, C19orf73, POPDC3, HNRNPA3, CDC42EP3, FCRL1, KIF5C, RPS20, TUBA1A, HPGDS, SPINT4, SRSF9, XPO6, MYRFL, DESI2, MLX, CACNG8, SPINT3, KIF2A, RPS16, CYP11A1, H2AC15, FAM186A, JTB, SLC5A12, RNASEH1, SPACA5, SLC27A6, MPRIP, TRIM40, NUP58, WIPF1, ABCC4, POLR1D, HTR7, ADGRL2, C8orf88, PPIB, ZNF441, DEFB130A, LHFPL4, PAFAH1B2, GLP2R, ALG13, S100B, TRIOBP, B3GALT5, ZNF382, ALDH4A1, SMIM34, GABRA4, FLT4, NOP14, USP45, LTA4H, ULBP1, RNF41, GBA3, PRSS50, NRP1, VCL, SYTL4, RPGRIP1, TECTB, CLCNKB, GABRA3, USP30, MAGEB6, TAS2R30, OPRL1, MTMR8, GAPDH, UXT, KLHL7, LSM11, MASTL, PJA1, INO80B, ARAF, SUPV3L1, DYNC2LI1, H3-3A, SUN1, UTRN, SELENOT, PHF23, SOAT2, SPDYE1, RER1, RPS19, DCAKD, MAP3K8, GRIN2C, TAF7L, SWI5, KPNA5, PIK3C2G, PARD3, NFYC, GNAT1, LYPD2, OR5M11, ATP5MF, LRRC75A, SLC2A10, PIGQ, NOTCH2, CXCL6, CAMSAP2, OR6N1, CWC27, ZNG1E, ATN1, OPA1, RHOT1, SNRK, SDHB, TNPO1, TRNT1, THBD, TMCO5A, CHD8, NIPSNAP2, COQ2, TOMM6, CCL11, CUL4A, PIKFYVE, CALM3, HDAC8, SEMA4D, TRPM3, CTAG2, PICALM, SF1, MRTO4, PDLIM5, GRAMD1B, ZNF770, YIPF5, ADAMTSL2, MGMT, SLC44A1, ELFN1, PBOV1, ARHGDIA, RNF167, TPTE2, VCY, MLLT10, COPS7A, MRPS15, ADIPOR2, PPP2R1B, VSTM2A, CLEC4M, RASGEF1B, ZNF394, FFAR2, OR2T10, CLEC12A, ST7L, ARMCX5-GPRASP2, PANK3, RIMS3, NFKBID, IPO5, SMYD3, RAB5B, ATP5F1D, C8G, KLF13, HES2, MARK1, PLXNC1, VAX2, SFN, AMN1, NR5A1, MRPL12, SHROOM2, PPEF2, KCND1, PARP4, RTN2, ZSWIM4, DDHD2, SHMT1, ARHGAP20, RPS9, H2AC6, TNKS2, CCDC142, TMCC1, TRIP12, IL3, ENPP1, PPM1M, LRRC17, EPHA7, MCTP2, RPP30, ADI1, LOC102723382, ZFPL1, SLC35F5, SNAPIN, NR5A2, NLRP5, CNTNAP5, NCAM1, TRIM15, WDR83OS, YWHAH, CYBC1, CERK, CCDC138, ZFAND4, FRY, FLOT2, VN1R1, OR5M8, BTBD9, SOX13, ZNF250, GPR137, BBLN, C18orf54, CLOCK, LAPTM4B, TEDC1, LUC7L3, HTATIP2, TAS2R60, GJB4, ZC3H11A, MAGIX, GZF1, SLC22A17, H2BC14, ASZ1, COMMD7, SNX3, VEGFD, MAGEE1, SP140, ITSN2, ZFTRAF1, WEE1, DNAI2, PRPF19, MAP1LC3B, OPRPN, RBM33, MPLKIP, NLRP13, WDFY4, STRADA, KDM1B, SSNA1, IL6ST, CDC123, UBE2J2, ZNF714, NFKBIZ, GPATCH4, TMC6, ABCB9, XPOT, PAXBP1, IDI1, PLEKHJ1, P2RX7, APOBEC3F, DNAJB5, TGIF2LY, ACP3, OPN1MW, IL34, HSD17B7, LSM4, SNX31, RPS10, HDHD3, NAMPT, GLUL, RAB3IP, SYNE4, NKAIN4, PCDH1, SCAPER, TRPM7, SLIT3, PLB1, KRT36, ZFYVE26, SCPEP1, RAB22A, CDC73, TXK, ANAPC16, AMBN, SPDYE2, PSG8, NDE1, PCDHA11, MTURN, DNAJC2, KNCN, ATAT1, SIT1, MAPRE2, GPR143, UBE2W, IL17RE, IRS1, GCFC2, TTC12, CMKLR2, SFXN2, LGALS2, RAPGEF6, ARF3, PHC2, SCGB3A2, PISD, DNAH12, PCBP2, NUDCD3, ZMAT5, ACOXL, CR1L, ANKRD27, ECH1, APCDD1L, CLEC10A, MTCH1, ATP8B2, IL17RA, ACTR3B, OSBPL9, ZDHHC20, MON2, SGSM2, ANKRD30A, AMPD2, TMEM185B, TBCB, PARVB, LSM10, LRRC7, TMEM11, SLC12A7, DNAH8, RNF6, GAMT, PTCHD3, TMBIM6, EMILIN3, KMT2C, LOC102723553, PAWR, BIN2, MPND, TUBB, MPIG6B, TGM5, SPEM2, H3C8, SPRED1, PCNX2, HOXA13, PPP1CA, H3C4, OXNAD1, NPEPPS, MUC3A, LAMC3, COQ10B, RPL35, ARL14, CCN3, COASY, CYP2A13, FAT1, PLBD2, STN1, TCL1A, SP8, GPAT4, SLC4A8, TMLHE, RTN3, GINM1, ERI2, DLK1, FNTB, MCPH1, SCYL2, ARHGAP15, PPP2R2A, HNRNPDL, EFHC2, GIGYF2, KDELR1, REG1B, NUTM2D, KCTD1, ANXA7, CLEC19A, OAZ2, TBC1D31, ZNF728, H2BC12, ACSM5, CNST, FSIP2, GLIS1, TAB3, KCNQ5, ARF1, ASB16, ZNF790, ZCCHC13, TMPRSS2, FAM227B, ANTXR2, MUC12, ST6GAL2, CHMP1A, FCRL2, GABPB2, DPPA5, H2BC21, PLPP2, SF3B4, RASGRP2, TPD52, POLR3K, GPD1L, LDAH, CDH4, OSCP1, H2BC13, MYBPHL, NDUFS7, VCPKMT, MOB1A, KATNIP, LCORL, TLE1, ARHGAP23, APBA3, PINK1, SNRPA1, GNB2, POLR3F, TSC1, VIRMA, GPALPP1, TNFRSF9, POSTN, SLC9D1, GRID2, MED19, FAM120A, ILK, PDS5A, UBE2D4, TTI1, ALKAL2, PAG1, ZNF519, NUTM2G, RNF207, TMEM50A, DPYSL4, ZNF674, SNAP23, LEO1, SLC15A4, SLC5A6, AGPAT4, SETDB2, ACSM3, BCAS2, MUC19, TMEM179B, FOLR3, GAS2L1, SYT15, LAPTM5, VKORC1, MATN3, KRTAP5-5, CLSTN3, WDR97, TMEM135, PCCB, CCNA1, TULP4, DYNLRB1, SHROOM3, ANKRD36C, BEST3, RAD23B, DDX51, PF4, RAG2, RGS14, METTL23, MAGEC1, CSNK2B, UNC80, SULT1A3, TMEM14C, PABPC4L, FANCD2, ESRRA, ACACA, UGT1A6, TMED5, DGAT2, PSME1, SIGLEC7, EXD2, ZBTB41, ZC3H12C, SERINC3, GLUD2, OR8G5, CIDEB, MIER3, SLC25A11, LMNB1, BBIP1, CAPN1, NUDT21, MID2, CEMIP2, FBXW12, CKM, MCEMP1, CTLA4, DCTN3, PXN, TIFAB, GPX6, RYK, NFIB, LPP, ADD1, PSMD12, IGFBP1, BPNT2, LZIC, GREM1, AGAP9, PNN, RASGEF1C, HAUS4, OR51D1, ZNF830, FIG4, CCDC144A, FIZ1, FRMPD1, VSIR, KRTAP4-8, TAS2R43, TAF1L, TIMP1, NDUFA11, RPS18, FRZB, P2RY1, PDP2, STOM, RFPL4B, ALMS1, DALRD3, ISG20L2, OR5C1, VIPR2, ZNF468, RBMY1F, NKAP, GPR87, LRP4, NARF, CLEC16A, IGFL4, FES, AURKAIP1, GPR108, CXorf49, TMEM91, CTTNBP2, SLC39A3, SAMTOR, INMT, CFAP54, SLC39A1, NGF, GYG1, LGMN, ERN2, TREML1, VSIG8, SH3BGRL, MRPS18A, NOC2L, CROCC, PLP2, PGD, CCDC38, AIF1L, SMC2, INPP5A, TMEM178B, OBP2A, UBXN8, HHEX, LCN15, CLEC1A, PSMB2, BPIFA2, AHCYL1, H2BC17, VAX1, OR5I1, SLC16A12, RNF40, NTRK3, SYNE1, TMEM229B, CAMTA1, ASGR1, UQCR10, XTBD1, GPSM1, ARPC4, STMN1, ABHD17B, NRXN1, SAAL1, PARVG, RPP38, IFNL3, SEMA5A, GUCA1B, SLC28A1, ABO, NCBP1, VTI1A, TCEAL5, LRP10, PEG3, CALU, AKAP12, ANKRD18A, GNAQ, PCDHGA8, TAS2R45, SH3BP2, PIK3C2B, GTF3C3, BAGE4, LCE3E, DEFB131A, OR5K4, KCTD20, TUBA4A, BTN2A1, KCP, YIF1B, SLC35E2B, TRPC5OS, EIF5A, TP73, TTC17, TLN1, SLC6A2, CRIP3, KIAA1586, CHKB, ZNF547, STK36, MRPL23, DISP2, SCRG1, PKIG, STRN, UBA3, RSU1, NOL4, PYDC1, C1D, PBX3, MAP9, COL6A1, ARG2, SIRPB1, SNX11, DLG2, YAE1, KIF13B, SLC41A1, NAGS, KAT6B, DAB2IP, ARHGAP5, CYB5R1, AFG1L, LDHA, RGR, TTLL11, GK5, SPEG, ZNF428, ZNF264, PRKAR2B, DCT, NDEL1, OR1J4, YY1AP1, ATG13, DNAH6, H3C14, ZNF746, NPTN, HRG, HERC6, OSR1, NCBP2L, HSD17B1, SEMA3C, FRMD1, WDR31, KCNK3, PNPLA1, EDEM1, VEZF1, CCNL1, BMP3, ABHD3, DOK7, DUSP7, PRMT2, SMAD9, HTATSF1, NUCLEOLIN, ZCCHC2, FOXR1, IFT74, SIRT2, NRBP1, RASSF7, SDHC, SIRPD, NAAA, TSLIG3B, PLEKHH1, CRTAC1, KIF9, COL4A5, LMTK3, SAMD4B, THRB, PTMA, C12orf76, GNAS, MBD4, SPATA7, MAT1A, TAPT1, STX7, CHST12, UGCG, IL11RA, CXADR, QSOX1, KLHL29, ZNF256, CCZ1B, RFC2, DCDC1, LMAN1L, TNFRSF21, SLC43A3, PIK3CD, EPS8L1, HM13, CHCHD5, ARL2, SSMEM1, RAC2, KRTAP4-3, CREBZF, TCEAL4, PLXNA2, PSMC5, POLA1, TOP1, CLTB, MICAL1, DPYSL2, SLC36A2, SLF1, PDE4D, BRICD5, JAKMIP3, ASAP1, AKR7A3, GCHFR, PTGS1, TNRC6C, KRT17, RASA1, RPS6KB1, TMEM201, ABCC5, SYNGR2, LYPLA1, DISP1, ODF1, UBE2A, CDK5RAP2, PXDN, ALOX12, SSX1, CARD19, KMT2A, BNC2, ARHGAP22, ZMAT3, EOLA1, EFCAB5, MFAP2, MANBAL, SLC26A2, TYW1, CLEC1B, CD2AP, GAS2L2, CD55, TTC9C, FAM184A, UGT2A1, CPTP, SPATA31F3, CFC1, EHHADH, OAS2, DNAAF6, PDE5A, DDX3X, ESRP2, SHLD2, RIMBP3C, SPCS1, TMEM131, QPCTL, SNTG1, OR4F17, MINDY4B, MNAT1, CYP4B1, BUB3, RPL15, TAFA5, STXBP5, APBB1IP, SEPTIN14, GPAM, ANP32D, ACSL1, GFRA2, SMAD5, KLHL20, MOB2, CSRP1, POLR2F, FCER1A, ZNF292, SPPL3, NDUFA2, POLR2J, RFC4, GINS2, RMC1, CARMIL3, OSBPL8, CTDP1, C1orf116, MYO1A, ELOVL7, ARHGEF15, TLR5, NDUFS2, GRXCR2, MSS51, CATSPERH, CEACAM3, PRDM2, REXO4, ATP6V0E1, HTRA2, EWSR1, NAIP, KCNH5, KRTAP13-2, CENPP, VGLL2, CENPL, CFLAR, BTK, FERMT3, KRTAP2-4, FBXO22, TIAL1, GSK3B, POLE, C12orf56, PCP4L1, SERHL2, RNF227, VPS53, ELOVL1, H3C7, PLEKHH2, CAB39, ZNF185, LNPK, DTWD1, SEMA6B, ATXN1, ZNF93, IFNGR2, SLC26A5, NCF4, RAP1GAP2, GAREM1, SHC1, MYH7
Column: 41440_2025_2164_MOESM2_ESM.xlsx-10_TWAS_diaBP_Twin_pair-GeneSymbol

Paper: PMC11972964 (part 2 of 7)
